Gene lists read by software from the paper's tables and supplementary files (Rummagene). Names were converted to human gene symbols, whatever the organism studied; row order is not kept.

Genes (6): C12orf57, C2, CD80, ENPP3, GPANK1, RLN2
Column: 41592_2020_796_MOESM5_ESM.xlsx-O_lucimarinus_-_Fig_3A-Unnamed_0

Paper: PMC7200600
